Paper: PMC4656023
Source: Rummagene, which extracts columns of genes from supplementary tables. Genes are given as human symbols even where the study used another organism, and not in the table's order.

Column: v1.xml-Table_1-Target
Genes (16): CD44, FCGR3B, ITGB3, CD34, CD33, CD69, NCAM1, IL3RA, CD14, CD4, PTPRC, FUT4, CD38, KIT, CD19, MME
